Paper: PMC12795675
Source: Rummagene, which extracts columns of genes from supplementary tables. Genes are given as human symbols even where the study used another organism, and not in the table's order.

Column: mmc1.docx-0-Gene_name
Genes (6): BHLHE40 MYB ESR1 EZH1 MYC ZEB1
